Paper: PMC8087781
Source: Rummagene, which extracts columns of genes from supplementary tables. Genes are given as human symbols even where the study used another organism, and not in the table's order.

Column: 41438_2021_533_MOESM2_ESM.xlsx-Table_S4-Protein_name
Caption: resistant genotype LB (444 DEPs) than in the susceptible genotype PN (349 DEPs) (Table **S1**)  Supplementary table
Genes (24): ATP5IF1, BCL2A1, EEF1B2, EEF2, EIF5B, KARS1, RPL10, RPL15, RPL27, RPL3, RPL6, RPL9, RPS10, RPS11, RPS13, RPS14, RPS21, RPS25, RPS26, RPS5, RPS6, RPS9, SMS, TNFRSF9
